Paper: PMC4106042
Source: Rummagene, which extracts columns of genes from supplementary tables. Genes are given as human symbols even where the study used another organism, and not in the table's order.

Column: mmc2.doc-0-Mouse_Gene
Caption: Supplementary Data
Genes (5): CCL2, CD8A, GAPDH, PLA2G10, PLA2G5
